Paper: PMC11464406
Source: Rummagene, which extracts columns of genes from supplementary tables. Genes are given as human symbols even where the study used another organism, and not in the table's order.

Column: mmc5.xlsx-Module_M2-Unnamed_0
Genes (262): ADAM19, ADAM8, ADGRE2, ADGRE3, ADGRG3, AIF1, ALOX5, ALOX5AP, AMIGO2, AOAH, APBB1IP, APOBEC3A, APOBR, AQP9, ARHGAP15, ARHGAP25, ARHGAP9, ATG16L2, BCL2A1, BEST1, BHLHE41, BIN2, BTG2, C1QL3, C3AR1, C5AR1, CASS4, CCR1, CCR3, CD14, CD300A, CD300E, CD37, CD53, CD83, CD93, CDA, CEACAM3, CEACAM4, CFD, CFP, CHI3L1, CLEC12A, CLEC4E, CMTM2, CORO1A, COTL1, CR1, CREB5, CSF2RB, CSF3, CSF3R, CSRNP1, CST1, CST7, CXCL1, CXCL2, CXCL3, CXCL6, CXCL8, CXCR1, CXCR2, CXCR4, CYP26A1, CYTH4, CYTIP, DGAT2, DOK3, DPEP2, DUSP1, DYSF, EGR1, EGR2, EGR3, EVI2A, EVI2B, FCAR, FCER1G, FCGR2A, FCGR3A, FCGR3B, FERMT3, FFAR2, FGL2, FGR, FLI1, FMNL1, FOS, FOSB, FPR1, FPR2, FYB1, G0S2, GBP5, GDA, GIMAP4, GLT1D1, GMFG, GPR65, HAL, HCAR3, HCK, HK3, HLA-DQA1, HLX, HRH2, HSD11B2, HSPA6, ICAM1, ICAM3, IFIT2, IFITM2, IGSF6, IL18RAP, IL1B, IL1R2, IL2RG, INKA2, IRAG1, ITGAL, ITGAM, ITGAX, ITGB2, JAK3, JAML, JUNB, LAPTM5, LAT2, LCP1, LCP2, LILRA1, LILRA2, LILRA5, LILRA6, LILRB1, LILRB2, LILRB3, LIMD2, LIN7A, LIPN, LMNB1, LMTK1, LRRC25, LRRK2, LSP1, LST1, LTB, MCEMP1, MEFV, MME, MMP12, MMP19, MMP25, MNDA, MTNR1A, MYO1F, NABP1, NAMPT, NCF1, NCF2, NCF4, NFAM1, NFE2, NHSL2, NLRP12, NLRP3, NLRP6, NR4A3, NTNG2, OLR1, OSM, P2RX1, P2RY13, PADI2, PDE4B, PECAM1, PFKFB3, PGGHG, PHACTR1, PHOSPHO1, PIK3R5, PILRA, PLAUR, PLEK, PLXNC1, PPP1R18, PREX1, PRKCB, PROK2, PSTPIP1, PTGS2, PTN, PTPRC, PTPRE, RAC2, RASGRP2, RASGRP4, RASSF2, RCSD1, RELT, RGS1, RGS18, RGS2, RUBCNL, S100A12, S1PR4, SAA1, SAA2, SAMSN1, SELL, SELP, SELPLG, SEMA6B, SERPINA1, SERPINB2, SERPINB9, SH2B2, SH2D3C, SIGLEC10, SIGLEC14, SIGLEC5, SIGLEC9, SIRPB1, SIRPB2, SKAP2, SLA, SLC11A1, SLC19A1, SLC25A37, SLC26A4, SLC2A3, SLC44A5, SLC5A5, SLC9A3, SNX10, SNX20, SOCS3, SPI1, SPP1, SRGN, TAGAP, TBXAS1, TGM3, THBS1, THEMIS2, TLR4, TLR8, TNFAIP6, TNFRSF10C, TNFRSF1B, TNFSF13B, TNFSF14, TREM1, TREML2, TYROBP, UNC13D, VNN2, WAS, WDR72, WIPF1, ZBP1, ZFP36

Column: mmc7.pdf-1-CCR1
Genes (23): CD300E, CSF3R, CXCL8, CXCR4, EGR1, FCGR3A, FOS, GBP5, HCK, ICAM1, IFITM2, IL1B, IL1R2, IL2RG, JAK3, LCP1, LCP2, OSM, PTGS2, SOCS3, TLR4, TREM1, TREML2
